Source: Rummagene, which extracts columns of genes from supplementary tables. Genes are given as human symbols even where the study used another organism, and not in the table's order.

Genes (2335): AAK1 AARS1 AARS2 AASDHPPT AASS ABAT ABCB7 ABCD3 ABCE1 ABCF3 ABHD10 ABHD12 ABHD16A ABI1 ABI2 ABLIM1 ABRAXAS2 ACAA1 ACAA2 ACACA ACAD8 ACAD9 ACADM ACADSB ACADVL ACAT1 ACAT2 ACBD3 ACBD6 ACHE ACLY ACO1 ACO2 ACOT13 ACOT7 ACOT9 ACOX1 ACOX3 ACP1 ACP2 ACSL1 ACSL3 ACSL4 ACSS2 ACTB ACTBL2 ACTC1 ACTG1 ACTN1 ACTN4 ACTR10 ACTR1A ACTR2 ACTR3 ADAM22 ADAR ADD1 ADD2 ADD3 ADGRG1 ADGRL3 ADH5 ADPGK ADRM1 ADSL ADSS2 AFAP1 AFDN AFG3L2 AGAP1 AGAP3 AGFG1 AGK AGL AGPAT1 AGPS AGTPBP1 AHCY AHCYL1 AHSA1 AIFM1 AIMP1 AIMP2 AIP AK1 AK2 AK3 AK4 AKAP12 AKR1A1 AKR1B1 AKR1C2 AKR1D1 AKR7A2 ALAD ALCAM ALDH18A1 ALDH1A1 ALDH1B1 ALDH1L1 ALDH2 ALDH3A2 ALDH4A1 ALDH5A1 ALDH6A1 ALDH7A1 ALDH9A1 ALDOA ALDOC ALG5 ALK ALYREF AMPD2 AMPH ANK1 ANK2 ANK3 ANKFY1 ANP32A ANXA5 ANXA6 ANXA7 AP1B1 AP1G1 AP1M1 AP1S2 AP2A1 AP2A2 AP2B1 AP2M1 AP2S1 AP3B1 AP3B2 AP3D1 AP3M1 AP3S1 APBA1 APBB1 APEH APEX1 API5 APLP2 APMAP APOO APP APPL1 APRT ARCN1 ARF4 ARF5 ARF6 ARFGEF1 ARFIP2 ARG2 ARGLU1 ARHGAP1 ARHGAP23 ARHGDIA ARHGEF2 ARHGEF7 ARL1 ARL10 ARL2 ARL3 ARL6IP5 ARL8A ARL8B ARMC1 ARMC10 ARMC8 ARMCX1 ARMCX3 ARPC2 ARPC3 ARPC5 ARPC5L ARRB1 ARSA ARSB ARVCF ASAH1 ASAP1 ASMTL ASNS ASRGL1 ASS1 ATAD1 ATAT1 ATCAY ATG3 ATG4B ATIC ATL1 ATL2 ATP1A1 ATP1B1 ATP1B3 ATP2A2 ATP2B1 ATP2B4 ATP2C1 ATP5F1A ATP5F1B ATP5F1C ATP5F1D ATP5ME ATP5MJ ATP5MK ATP5PB ATP5PD ATP6AP1 ATP6V0A1 ATP6V0C ATP6V0D1 ATP6V1A ATP6V1B2 ATP6V1C1 ATP6V1D ATP6V1E1 ATP6V1F ATP6V1H ATP8A1 ATPAF1 ATPAF2 ATRIP ATXN10 ATXN2L AUH AVL9 AXDND1 B3GAT3 B4GAT1 BAG6 BAIAP2 BASP1 BAX BCAM BCAP31 BCAT1 BCAT2 BCL2L1 BCL2L13 BCLAF1 BCR BCS1L BDNF BECN1 BIN1 BLMH BLVRA BNIP1 BPGM BPHL BPNT1 BRAF BRSK1 BSCL2 BSG BUB3 BZW1 BZW2 C1QBP C2CD2L C2CD4C C2CD5 CAB39 CACNA2D1 CACNA2D2 CACNA2D3 CACNB1 CACYBP CADM1 CADM2 CADM3 CADM4 CADPS CALB1 CALR CALU CAMK2B CAMK2D CAMK2G CAMKV CAMLG CAMSAP1 CAMSAP2 CAMSAP3 CAND1 CANX CAP1 CAP2 CAPN1 CAPN2 CAPN5 CAPNS1 CAPRIN1 CAPZA1 CAPZA2 CAPZB CARHSP1 CARM1 CARS2 CASK CASP3 CAT CBARP CBL CBR1 CBX3 CBX5 CCAR1 CCAR2 CCDC175 CCDC47 CCDC51 CCDC6 CCT2 CCT3 CCT4 CCT5 CCT6A CCT6B CCT7 CCT8 CD200 CD276 CD36 CD47 CD63 CD81 CD99L2 CDC37 CDC42 CDC42BPB CDC50A CDC5L CDH2 CDH8 CDIPT CDK5 CDS2 CDV3 CELF5 CEND1 CENPV CEP170 CFL1 CFL2 CHAT CHCHD3 CHCHD6 CHGA CHML CHMP1A CHMP2A CHP1 CIAO2B CIAPIN1 CIRBP CISD1 CISD2 CKAP4 CKAP5 CKB CLASP1 CLASP2 CLCN6 CLIC1 CLIC4 CLINT1 CLIP1 CLIP2 CLNS1A CLPB CLPP CLPX CLTA CLTB CLTC CLVS2 CMAS CMIP CMPK1 CNDP2 CNN3 CNOT1 CNOT12 CNP CNRIP1 CNTF CNTFR CNTN1 CNTN2 CNTNAP1 CNTNAP2 CNTNAP5 COA7 COL6A1 COLGALT1 COMMD3 COMMD7 COPA COPB1 COPB2 COPE COPG1 COPG2 COPS2 COPS3 COPS4 COPS5 COPS6 COPS7A COPS7B COPZ1 COQ9 CORO1A CORO1B CORO1C CORO2A CORO2B COTL1 COX17 COX20 COX4I1 COX5A COX5B COX7A2 CPD CPE CPNE1 CPNE3 CPOX CPSF6 CPSF7 CPT2 CPVL CRABP1 CRAT CRIP2 CRK CRKL CRMP1 CROCC CRTAC1 CRYM CRYZ CRYZL1 CS CSDE1 CSE1L CSK CSNK1A1 CSNK1G3 CSNK2A2 CSNK2B CSRP1 CSTB CSTF1 CTBP1 CTBP2 CTNNA2 CTNNB1 CTNNBL1 CTNND1 CTNND2 CTPS1 CTPS2 CTSA CTSB CTTN CTTNBP2 CUL1 CUL2 CUL3 CUL4B CUL5 CUTA CXADR CYB5A CYB5B CYB5R1 CYB5R3 CYC1 CYCS CYFIP2 CYP51A1 CYRIB CYTH2 DAAM1 DAD1 DAP3 DARS1 DARS2 DAZAP1 DBI DBN1 DBNL DBT DCAKD DCLK1 DCLK2 DCTN1 DCTN2 DCTN3 DCTN4 DCTN5 DCTN6 DCUN1D1 DCUN1D3 DCX DCXR DDAH1 DDAH2 DDB1 DDOST DDRGK1 DDX1 DDX17 DDX24 DDX3X DDX42 DDX5 DDX6 DECR1 DENR DERL1 DFFA DGKI DGLUCY DGUOK DHCR24 DHCR7 DHRS13 DHRS7 DHTKD1 DHX15 DHX29 DHX30 DHX36 DHX9 DIABLO DIAPH1 DIP2B DIRAS1 DIRAS2 DKC1 DLAT DLD DLG1 DLGAP4 DLST DMAC2L DMTN DNAJA1 DNAJA2 DNAJB1 DNAJB2 DNAJC10 DNAJC11 DNAJC13 DNAJC5 DNAJC6 DNAJC7 DNM1 DNM1L DNM2 DNM3 DOCK3 DOCK4 DPM1 DPP3 DPYS DPYSL2 DPYSL3 DPYSL4 DPYSL5 DRG1 DSTN DTD1 DUSP3 DUT DYNC1H1 DYNC1I1 DYNC1I2 DYNC1LI1 DYNC1LI2 DYNLL2 DYNLT1 ECH1 ECHDC1 ECHS1 ECI1 ECPAS EDC4 EDIL3 EEA1 EEF1A2 EEF1B2 EEF1D EEF1G EEF2 EEFSEC EFNB2 EFNB3 EFR3B EFTUD2 EHD1 EHD3 EHD4 EIF2A EIF2AK2 EIF2B3 EIF2B4 EIF2B5 EIF2S1 EIF2S2 EIF3A EIF3B EIF3D EIF3E EIF3F EIF3G EIF3H EIF3I EIF3J EIF3K EIF3L EIF3M EIF4A1 EIF4A2 EIF4A3 EIF4E EIF4G1 EIF4G2 EIF4H EIF5 EIF5B EIPR1 ELAVL1 ELAVL2 ELAVL3 ELAVL4 ELMOD2 ELOB ELOC EMC1 EMC2 EMC7 EMD EML1 EML4 ENAH ENDOD1 ENO1 ENO2 ENPP4 EPB41 EPB41L1 EPB41L3 EPHA5 EPHB2 EPHX1 EPM2AIP1 EPN1 EPS15L1 ERC1 ERGIC1 ERH ERLIN2 ERO1A ERP29 ERP44 ESYT1 ESYT2 ETF1 ETFA ETFB ETFDH ETHE1 EVL EWSR1 EXD2 EXOC1 EXOC2 EXOC3 EXOC4 EXOC5 EXOC6B EXOC7 EXOC8 EXOG EZR FABP3 FABP5 FAF1 FAF2 FAH FAHD1 FAM162A FAM169A FAM171A1 FAM171A2 FAM177A1 FAM3C FARP1 FARSA FARSB FASN FASTKD4 FASTKD5 FBL FBLL1 FDFT1 FDPS FERMT2 FGF13 FGF2 FH FHL1 FIBP FIS1 FKBP1A FKBP2 FKBP3 FKBP4 FKBP8 FKBP9 FLAD1 FLII FLNA FLNC FLOT1 FLOT2 FMNL2 FMR1 FN3K FNBP1L FNTA FSCN1 FSD1 FSD1L FTH1 FUBP1 FUCA1 FUNDC2 FUS FXR1 FXYD7 FYN FYTTD1 G3BP1 G3BP2 G6PD GAA GABARAPL2 GABRA3 GALC GALNT1 GALNT13 GALNT2 GANAB GAP43 GAPDH GAPVD1 GARS1 GART GATB GATD1 GBA1 GBE1 GCDH GCN1 GDAP1 GDAP1L1 GDE1 GDI1 GDI2 GDPD1 GET4 GFAP GFM1 GFPT1 GFUS GGH GGT7 GHITM GIT1 GIT2 GLB1 GLG1 GLIPR2 GLO1 GLOD4 GLRX GLRX3 GLS GLYR1 GMFB GMPS GNA11 GNA13 GNA14 GNAI1 GNAI2 GNAI3 GNAO1 GNAQ GNAS GNAZ GNB1 GNB2 GNL1 GNL2 GNPDA1 GNS GOLGA2 GOLM1 GOLM2 GOLT1B GOPC GOT1 GOT2 GPC1 GPC2 GPD1L GPD2 GPHN GPI GPM6A GPM6B GPRIN1 GPS1 GPSM1 GPSM2 GPX1 GRAMD1A GRB2 GRHPR GRIP1 GRIPAP1 GRK2 GRPEL1 GRSF1 GSDME GSK3B GSPT1 GSR GSS GSTA4 GSTM2 GSTM3 GSTO1 GSTP1 GTF2I GUK1 GYS1 H1-10 H1-4 H1-5 H3-7 H4C5 HABP4 HACD3 HACL2 HADH HADHA HADHB HAGH HARS2 HAX1 HBA2 HBS1L HDAC6 HDGFL2 HDHD2 HDHD5 HDLBP HEBP2 HERC4 HEXA HEXB HGS HIBADH HIBCH HID1 HINT1 HINT3 HIP1 HK1 HLA-B HLA-C HLA-G HM13 HMGB3 HMGCS1 HMOX2 HNRNPA0 HNRNPA2B1 HNRNPA3 HNRNPAB HNRNPD HNRNPDL HNRNPF HNRNPH1 HNRNPH2 HNRNPH3 HNRNPK HNRNPL HNRNPLL HNRNPM HNRNPR HNRNPU HNRNPUL1 HP1BP3 HPRT1 HRAS HSD17B10 HSD17B12 HSD17B4 HSD17B7 HSDL1 HSP90AA1 HSP90AB1 HSP90B1 HSPA12A HSPA12B HSPA13 HSPA4 HSPA4L HSPA5 HSPA6 HSPA8 HSPA9 HSPBP1 HSPD1 HSPE1 HSPH1 HTRA2 HUWE1 HYOU1 IAH1 IARS2 IDH1 IDH2 IDH3A IDH3B IDI1 IDS IFT27 IGF2BP1 IGF2BP2 IGF2BP3 IGLON5 IGSF3 ILF2 ILF3 IMMT IMPA1 IMPDH2 INA INPP1 INPP4A INPP5A INPP5F IPO5 IPO7 IPO9 IQSEC1 IRAK2 IRGQ ISCA2 ISLR2 ISOC1 ISOC2 IST1 ISYNA1 ITFG1 ITGA3 ITGA6 ITGA7 ITGAV ITGB1 ITM2C ITPA IVD JPT1 JUP KARS1 KATNAL1 KATNAL2 KATNB1 KBTBD11 KCNMA1 KCTD12 KDSR KHDRBS1 KHDRBS3 KHSRP KIAA1549 KIDINS220 KIF1A KIF20B KIF21A KIF21B KIF2A KIF3A KIF5A KIF5B KIF5C KIFAP3 KLC2 KPNA2 KPNA3 KPNA4 KPNB1 KRAS KRT18 KTN1 KYAT3 L1CAM L2HGDH LACTB LAMB1 LAMC1 LAMP1 LAMP2 LAMTOR1 LAMTOR3 LANCL1 LANCL2 LAP3 LARP1 LARS1 LARS2 LASP1 LBR LCMT1 LDAH LDHA LETM1 LGALS3BP LGALSL LGMN LIN28B LIN7A LIN7C LINGO1 LMAN1 LMAN2 LMNA LMNB1 LMNB2 LNPEP LNPK LONP1 LPCAT1 LPCAT4 LPGAT1 LRP1 LRP8 LRPAP1 LRPPRC LRRC40 LRRC47 LRRC4B LRRC59 LRRC8A LRRFIP1 LRSAM1 LSAMP LSM12 LSM14A LSM2 LSM3 LSM8 LSS LTA4H LYPLA1 LYPLA2 LYPLAL1 M6PR MACF1 MAGED2 MAGI1 MAIP1 MANF MAP1A MAP1B MAP1LC3A MAP1S MAP2 MAP2K4 MAP4 MAP4K4 MAP6 MAP7D1 MAPK1 MAPK3 MAPK8 MAPK8IP3 MAPRE1 MAPRE2 MAPRE3 MAPT MARCHF5 MARCKS MARCKSL1 MARK1 MARK2 MARK3 MARS2 MAT2A MATR3 MAVS MBLAC2 MCAM MCCC1 MCCC2 MCU MDH1 MDH2 ME1 ME2 ME3 MEAK7 MECP2 MECR MFF MFGE8 MFN2 MGST3 MIA3 MICAL1 MIEN1 MIF MINPP1 MIX23 MKRN3 MLEC MLYCD MMAB MMS19 MMUT MOGS MOSPD2 MPC2 MPP1 MPP2 MPST MPZL1 MRAS MRPL1 MRPL11 MRPL13 MRPL15 MRPL18 MRPL19 MRPL2 MRPL21 MRPL22 MRPL24 MRPL28 MRPL3 MRPL37 MRPL38 MRPL39 MRPL4 MRPL43 MRPL44 MRPL45 MRPL46 MRPL49 MRPL50 MRPL58 MRPL9 MRPS10 MRPS11 MRPS15 MRPS16 MRPS18A MRPS2 MRPS22 MRPS23 MRPS25 MRPS27 MRPS28 MRPS31 MRPS33 MRPS34 MRPS35 MRPS5 MRPS7 MRPS9 MSN MT-ATP6 MT-CO2 MTA2 MTCH1 MTCH2 MTCL3 MTDH MTFR1L MTHFD1 MTHFD1L MTMR2 MTMR9 MTX1 MTX2 MVD MVK MVP MYADM MYDGF MYEF2 MYH10 MYH14 MYH9 MYL6 MYO18A MYO1B MYO1C MYO5A MYO6 NAA15 NACA NACAD NADK2 NAGK NAGLU NAMPT NANS NAP1L1 NAP1L4 NAPA NAPB NAPG NARS1 NARS2 NASP NAV1 NAXD NAXE NCALD NCAM1 NCAM2 NCBP1 NCDN NCK2 NCKAP1 NCLN NCOA2 NCOA5 NCS1 NCSTN NDEL1 NDRG1 NDRG3 NDRG4 NDUFA10 NDUFA12 NDUFA5 NDUFA8 NDUFAF3 NDUFAF4 NDUFB10 NDUFB11 NDUFB3 NDUFB4 NDUFB8 NDUFC2 NDUFS1 NDUFS2 NDUFS3 NDUFS4 NDUFS5 NDUFS7 NDUFS8 NDUFV1 NDUFV2 NECAB2 NECAP1 NECTIN1 NECTIN2 NEDD4L NEFH NEFL NEFM NEGR1 NEMF NEO1 NES NEUROG2 NFASC NIPSNAP1 NIPSNAP2 NIPSNAP3A NISCH NIT1 NLGN2 NLGN3 NLN NME1 NME3 NMT1 NMT2 NNT NOLC1 NONO NOP56 NOP58 NOVA1 NOVA2 NPEPPS NPLOC4 NPM1 NPTN NPTX2 NRAS NRBP1 NRCAM NRDC NRP1 NRXN1 NRXN2 NSDHL NSF NSFL1C NT5C2 NT5DC2 NT5DC3 NUB1 NUBP2 NUBPL NUCB1 NUCLEOLIN NUDC NUDT16L1 NUDT2 NUDT21 NUDT5 NUMBL NUP155 NUP205 NUP54 NUP62 NUP93 NUTF2 NXF1 NXN OAT OCIAD1 OCIAD2 OCRL OFD1 OGA OGDH OGT OLA1 OPA1 OPTN OSBP OSBPL5 OSBPL8 OSBPL9 OSTF1 OTUB1 OXA1L OXCT1 OXSR1 P2RX3 P4HB PA2G4 PABPC4 PABPN1 PACS1 PACS2 PACSIN2 PAFAH1B1 PAFAH1B2 PAFAH1B3 PAICS PAIP1 PAK1 PAK2 PAK3 PALM PALM3 PANK4 PANX1 PAPSS1 PARK7 PARP1 PBDC1 PBRM1 PC PCBP1 PCBP2 PCCA PCCB PCDH1 PCDHA4 PCDHB2 PCDHGB6 PCK2 PCLO PCMT1 PCSK1 PCYOX1 PCYOX1L PCYT2 PDAP1 PDCD10 PDCD6 PDCD6IP PDE12 PDE2A PDE6D PDHA1 PDHB PDHX PDIA3 PDIA4 PDIA6 PDK1 PDK3 PDP1 PDPR PDXK PDXP PEA15 PEBP1 PEF1 PEPD PEX11B PEX16 PFAS PFDN1 PFDN2 PFDN4 PFDN5 PFKL PFKM PFKP PFN1 PFN2 PGAM1 PGAM5 PGAP1 PGD PGK1 PGLS PGM1 PGM2L1 PGM3 PGP PGRMC1 PGRMC2 PGS1 PHACTR4 PHB1 PHB2 PHGDH PHPT1 PHYHIPL PI4KA PICALM PICK1 PIGS PIGT PIK3R1 PIN1 PIP4K2B PIP4P1 PIP4P2 PIP5K1C PITHD1 PITPNA PITPNB PITPNC1 PITPNM1 PITPNM2 PITRM1 PKM PLA2G15 PLAA PLBD2 PLCB1 PLCG1 PLD3 PLEC PLEKHA5 PLEKHH3 PLGRKT PLOD3 PLPBP PLPPR1 PLPPR3 PLXNA1 PLXNA4 PLXNB1 PMPCA PMPCB PMVK PNN PNP PNPLA8 PNPT1 PODXL2 POGLUT1 POLDIP2 POLR2E POR PPA1 PPA2 PPAT PPCS PPFIA1 PPFIA2 PPFIA3 PPIA PPIB PPID PPIH PPIL1 PPIP5K2 PPM1A PPM1E PPM1F PPM1G PPME1 PPOX PPP1CA PPP1CB PPP1CC PPP1R12A PPP1R18 PPP1R7 PPP1R9B PPP2R1A PPP2R2A PPP2R2D PPP2R5B PPP2R5C PPP2R5D PPP2R5E PPP3CA PPP3CB PPP3CC PPP4C PPP5C PPP6C PPP6R1 PPP6R3 PPT1 PRAF2 PRCP PRDX1 PRDX2 PRDX3 PRDX4 PRDX5 PRDX6 PREP PREPL PRKAA1 PRKACA PRKACB PRKAG1 PRKAR1A PRKAR2A PRKAR2B PRKCE PRKCI PRKCSH PRKD1 PRKDC PRKRA PRMT1 PRMT2 PRMT5 PRNP PROS1 PRPF19 PRPF31 PRPF6 PRPF8 PRPH PRPSAP2 PRR14 PRR36 PRUNE1 PRXL2A PSAP PSAT1 PSIP1 PSMA2 PSMA3 PSMA4 PSMA5 PSMA6 PSMA7 PSMB1 PSMB2 PSMB3 PSMB4 PSMB5 PSMB6 PSMB7 PSMC1 PSMC2 PSMC3 PSMC4 PSMC5 PSMC6 PSMD1 PSMD11 PSMD12 PSMD13 PSMD14 PSMD2 PSMD3 PSMD4 PSMD5 PSMD6 PSMD7 PSMD8 PSMD9 PSME1 PSME2 PSME3 PSMF1 PSPC1 PTBP1 PTBP2 PTCD3 PTDSS1 PTGES2 PTGES3 PTGFRN PTK2 PTK7 PTPA PTPMT1 PTPN1 PTPN11 PTPN9 PTPRE PTPRG PTPRS PUF60 PURA PUS1 PVR PYCR1 PYGB QDPR QKI RAB10 RAB11FIP2 RAB12 RAB14 RAB18 RAB1A RAB1B RAB21 RAB23 RAB2A RAB2B RAB31 RAB33B RAB35 RAB39B RAB3A RAB3B RAB3C RAB3D RAB3GAP1 RAB3GAP2 RAB4A RAB4B RAB5A RAB5B RAB6A RAB6B RAB7A RAB8A RAB8B RAB9B RABEP1 RABGAP1 RABL6 RAC3 RACK1 RAD23A RAD23B RAE1 RALA RALB RALGAPA1 RALGAPB RALY RAN RANBP1 RANBP6 RANGAP1 RAP1A RAP1GDS1 RAP2A RAP2B RARS1 RBBP4 RBM14 RBM17 RBM25 RBM39 RBM8A RBMX RBMXL1 RBP1 RBX1 RCC2 RCN1 RCN2 RDH14 RDX REEP1 REEP5 REEP6 RELCH REPS1 RGS7 RHEB RHOA RHOB RHOC RHOT1 RHOT2 RIC8A RMDN1 RMDN3 RMND1 RNH1 RNMT RNPS1 RO60 ROBO1 ROGDI RPL10 RPL10A RPL11 RPL12 RPL13 RPL14 RPL15 RPL18 RPL18A RPL19 RPL21 RPL23 RPL23A RPL24 RPL27 RPL27A RPL28 RPL29 RPL3 RPL30 RPL31 RPL32 RPL34 RPL35 RPL35A RPL36 RPL4 RPL5 RPL6 RPL7 RPL7A RPL8 RPLP2 RPN1 RPN2 RPS11 RPS12 RPS13 RPS14 RPS15A RPS16 RPS18 RPS19 RPS2 RPS20 RPS21 RPS23 RPS24 RPS25 RPS28 RPS3 RPS3A RPS5 RPS6 RPS7 RPS8 RPS9 RPSA RRAGA RRAS2 RRM1 RSL1D1 RTCA RTCB RTN1 RTN3 RTN4 RTN4RL2 RTRAF RUFY2 RUFY3 RUNDC3A RUNDC3B RUVBL1 RUVBL2 S100A10 SACM1L SAFB SAMM50 SAR1A SARM1 SBDS SBF1 SCAF1 SCAMP1 SCAMP3 SCAMP5 SCARB2 SCCPDH SCD SCFD1 SCFD2 SCG2 SCG3 SCN3B SCN9A SCO1 SCO2 SCP2 SCPEP1 SCRN1 SCYL2 SDC3 SDCBP SDF4 SDHA SDHB SEC11A SEC11C SEC13 SEC22B SEC23A SEC23IP SEC24A SEC24C SEC31A SEC61A1 SEC61B SEC62 SEC63 SEH1L SEL1L SEMA3E SEPTIN11 SEPTIN2 SEPTIN3 SEPTIN6 SEPTIN7 SEPTIN9 SERINC1 SERPINB9 SERPINE2 SERPINH1 SERPINI1 SESTD1 SF1 SF3A1 SF3A2 SF3A3 SF3B1 SF3B2 SF3B3 SF3B4 SFN SFPQ SFXN1 SFXN3 SGIP1 SGPL1 SGSH SGTA SGTB SH3BGRL SH3BGRL2 SH3BGRL3 SH3GL1 SH3GLB1 SH3GLB2 SH3PXD2B SHMT2 SHOC2 SHTN1 SIAE SIGMAR1 SIRT2 SKIC3 SKIC8 SKP1 SLC12A2 SLC16A1 SLC17A6 SLC18A3 SLC1A4 SLC25A1 SLC25A11 SLC25A12 SLC25A13 SLC25A14 SLC25A20 SLC25A22 SLC25A24 SLC25A3 SLC25A4 SLC25A5 SLC25A6 SLC27A4 SLC2A1 SLC30A9 SLC39A10 SLC39A6 SLC3A2 SLC44A2 SLC7A5 SLC9A1 SLIRP SMAD1 SMAP1 SMAP2 SMARCA4 SMARCA5 SMARCB1 SMARCC2 SMCHD1 SMPD3 SMS SMU1 SNAP25 SNAP29 SNAP91 SNCA SNCB SNCG SND1 SNF8 SNPH SNRNP200 SNRNP40 SNRNP70 SNRPA SNRPA1 SNRPB2 SNRPD1 SNRPD2 SNRPD3 SNRPE SNU13 SNW1 SNX1 SNX12 SNX17 SNX18 SNX2 SNX27 SNX3 SNX30 SNX4 SNX5 SNX6 SNX9 SOD1 SOD2 SORD SPAST SPCS1 SPCS2 SPCS3 SPG7 SPOCK1 SPR SPRYD4 SPRYD7 SPTAN1 SPTBN1 SPTBN2 SQLE SRC SRCIN1 SRGAP2 SRGAP3 SRI SRM SRP14 SRP19 SRP54 SRP68 SRP72 SRP9 SRPK2 SRPRA SRPRB SRRM2 SRSF1 SRSF10 SRSF2 SRSF3 SRSF5 SRSF7 SSB SSBP1 SSR1 SSR3 SSR4 SSRP1 STAM STAM2 STAT1 STAU1 STIM1 STIP1 STK24 STMN1 STMN2 STOML2 STRAP STRIP1 STRN3 STRN4 STT3A STT3B STUB1 STX12 STX1A STX1B STX7 STX8 STXBP1 SUB1 SUCLA2 SUCLG1 SUGP2 SUGT1 SULT4A1 SUOX SUPT16H SURF1 SURF4 SV2A SYN1 SYN2 SYN3 SYNCRIP SYNGR1 SYNGR3 SYNJ1 SYNM SYP SYT1 SYT2 SYT5 SYT7 TACO1 TAF13 TAGLN2 TAGLN3 TALDO1 TAMM41 TAOK1 TARBP2 TARDBP TARS1 TBC1D10B TBC1D13 TBC1D17 TBC1D24 TBC1D9B TBCA TBCB TBCC TBCD TBL2 TCAF1 TCERG1 TCHH TCHP TCP1 TDRKH TECR TES TEX10 TF TFAM TFB1M TFG TFRC THNSL1 THOP1 THRAP3 THY1 TIAL1 TIMCC TIMM22 TIMM44 TIMM50 TIMMDC1 TIPRL TKT TLN2 TM7SF2 TM9SF2 TM9SF4 TMCO1 TMED10 TMED2 TMED4 TMED5 TMED8 TMED9 TMEM11 TMEM126A TMEM132A TMEM132E TMEM169 TMEM33 TMEM35A TMEM43 TMEM65 TMEM70 TMEM9 TMEM97 TMOD2 TMPO TMX1 TMX2 TMX3 TMX4 TNC TNFRSF10B TNIK TNPO1 TNPO2 TNPO3 TOLLIP TOM1 TOM1L2 TOMM22 TOMM40 TOMM40L TOMM70 TOP1 TOP2B TOR1AIP1 TP53BP1 TP53I11 TP53I3 TPD52 TPD52L2 TPI1 TPM1 TPM3 TPM4 TPP2 TPPP TRA2A TRA2B TRAP1 TRAPPC1 TRAPPC3 TRAPPC4 TRAPPC6B TRIM2 TRIM28 TRIM3 TRIM36 TRIM4 TRIM46 TRIO TRIP12 TRMT10C TRNT1 TRUB1 TSC22D1 TSFM TSG101 TSLIG3A TSLIG3B TSN TST TTC1 TTC19 TTC5 TTC9 TTLL12 TUBA1B TUBA4A TUBB TUBB2A TUBB2B TUBB4A TUBB4B TUBB6 TUFM TUSC3 TWF1 TXN TXNDC12 TXNDC17 TXNDC5 TXNDC9 TXNL1 TXNRD1 U2AF2 UBA1 UBA5 UBA6 UBAP2L UBE2K UBE2M UBE2O UBE2V2 UBE3A UBFD1 UBQLN1 UBQLN2 UBR4 UCHL1 UCHL5 UFC1 UFD1 UFL1 UGDH UGGT1 UGP2 UMPS UPF1 UQCRC1 UQCRC2 UQCRQ USO1 USP11 USP14 USP15 USP47 USP5 USP7 USP9X UTS2 VAC14 VANGL2 VAPA VAPB VAT1 VAT1L VBP1 VCL VCP VDAC1 VDAC2 VDAC3 VEZT VGF VIM VIPAS39 VKORC1L1 VPS13C VPS16 VPS18 VPS26A VPS26B VPS28 VPS29 VPS35 VPS36 VPS45 VPS4A VPS51 VPS53 VTA1 VTI1B VWA5A WASF1 WASHC4 WASHC5 WASL WBP11 WBP2 WDR1 WDR18 WDR37 WDR44 WDR47 WDR7 WDR77 XKR4 XPNPEP1 XPO1 XPOT XRCC5 XRCC6 YARS2 YBX1 YES1 YIF1B YKT6 YTHDF2 YWHAB YWHAE YWHAG YWHAH YWHAQ YWHAZ ZC2HC1A ZC3HAV1 ZCCHC3 ZMPSTE24 ZNF207 ZNF512 ZPR1
Column: media-1.xlsx-all_proteins-gene

Paper: PMC11418931 (part 1 of 4)
